Paper: PMC12021041 (part 6 of 8)
Gene lists read by software from the paper's tables and supplementary files (Rummagene). Names were converted to human gene symbols, whatever the organism studied; row order is not kept.

Column: ADVS-12-2413819-s001.xlsx-Pineal_gland-gene
Genes (2000): AKAP7, NKAIN2, RAD51B, RBFOX1, RPL15, CCDC50, TCF25, ATP5PB, ARID4B, VIRMA, LUC7L3, OXR1, DYM, EFEMP1, TXN, TRAPPC6B, ZFAND6, TMEM126A, TFG, DNM3, MSL1, ITGB1BP1, PRPF8, NID2, AP3B1, RPL6, PSMC1, LEPROTL1, TACC1, ICAM2, ANXA1, TALDO1, WDR1, PPP1R18, HYPK, CALM1, MGAT4A, CMTM8, EEF1G, LUZP2, VAMP8, RECQL, RPL13, FGF12, NDUFB2, BTG1, RNF13, SUMF1, ALDH2, ATP5IF1, S100A13, CORO1B, ECM1, B3GALT1, COX4I1, RAN, ANXA7, RAB10, PARP1, PDE8B, SGCZ, HNRNPK, AARSD1, PAPSS1, EIF3A, ALDOA, LMBRD1, ZEB2, CDK1, PNRC1, EMC7, ZFYVE16, PRKAR2B, SF3B6, ATP10A, CBX3, SPTBN1, TJP2, LSAMP, CACYBP, IL18, WIPF1, MECOM, KDR, ABCA9, JTB, SGO2, QPCT, MRPL20, CHMP3, YEATS4, HIBADH, GLO1, CLDN5, ZNF503, CDCA3, CLCC1, ATP1B3, LAMP2, PTN, PSMC5, SRP14, IGFBP6, MT3, CX3CL1, EMC2, ANO3, TOPBP1, BCAR3, GSTO1, ERGIC3, CAPZA1, PRSS35, CTSS, HPF1, NFE2L2, DNAH14, DOCK8, DLGAP2, HNRNPA1, PINK1, CDCA2, SFT2D1, MCM6, PHYHD1, GPC6, AGRN, CIAO2A, SLC29A1, UNC5D, MAGED2, UBE2E1, NCKAP1, KCNH7, TPX2, KHDRBS1, PCM1, NENF, PPP1R12A, WWOX, DSTN, COMMD6, CMC2, RBBP7, RNASEH2B, LTA4H, LCK, TYRP1, GNAI2, TCP1, DAZAP2, PDIA6, DIAPH3, FAT3, LTB, PKM, CNTRL, ZC3H15, EIF3K, ACSL4, ANKS1B, COXFA4, CD300LG, ARL1, CST6, USP54, LSM6, FYB1, EIF3M, HLA-DMA, ARHGDIB, PCNA, HNRNPUL1, LY6E, SLC3A2, CCT7, HNRNPH3, RNASE4, UBE2T, RESF1, BNC2, FARS2, ENG, WAPL, NUB1, TAP1, CYBA, GRM7, CLK4, TOMM7, MYO16, LRRN1, SRSF5, ZBED5, PUF60, SMC2, BCAS3, COL5A3, P2RY12, SDHD, DPP6, CLK1, KLC1, CHMP5, HNRNPDL, PHF20L1, ADSS2, MRPL52, EIF4B, RALA, ALDH1A2, SULT1C4, PRKRA, LAMTOR4, CETN3, NCAPG2, ART4, SETX, ATF3, RASGEF1B, GNG11, LRP10, ARL4A, MACROH2A1, ANLN, ELK3, NDUFB5, PSMC2, CALD1, OTX2, SH3KBP1, GPX4, LIG1, ESAM, ATP5F1A, METTL5, ABCA8, S100A4, EIF5, MMRN2, BBS9, KARS1, DENR, MFGE8, SFPQ, PPP1R15A, VRK1, TRAF3IP3, SPRY1, FABP5, SEC11C, CTSA, APLP2, PPFIBP1, DCTN2, RPL9, GADD45A, WDFY4, ITIH5, MPHOSPH6, IDH2, MICOS10, PGK1, CEP295, ITPRID2, SLC39A7, ROMO1, LMO4, MYO1B, HCLS1, MRPL39, RBM17, FANCD2, INPP4B, FERMT2, TACC3, SUPT3H, PABPN1, NHERF2, OSTC, COL4A2, FBLN2, EIF5B, FHIT, ASTN2, KIAA1586, HADHA, GDI1, BLNK, FOXN3, NUP93, PLCE1, ACSL5, RPS2, SERPING1, MPDZ, RGS10, SMCHD1, RALYL, NDUFB9, GSPT1, YY1, CDK5RAP2, SDCBP, CNBD1, RABGGTB, PTPRG, PRDX2, CA14, FAM149A, ITSN2, ATP5PO, PDCD6IP, TBCB, GMNN, FH, SLC4A7, ATP6V1D, ESCO2, GLUL, ZUP1, PARD3, LGMN, ATP5MC3, TOMM20, ECHS1, ATRNL1, SNRPF, RPS5, PSIP1, VBP1, RSRC2, SLAMF8, TMF1, USP47, GJA1, TPST2, PSME2, NCOR1, WLS, SNAP23, PPP4C, SGCE, PTGIS, ISLR, PDAP1, WDR33, MACROD2, CYTH2, CLYBL, WDPCP, HPSE2, GRB2, NFIB, ERP29, ARPC3, PSMB5, RGL2, SNX5, BIRC2, SEC23B, TERF1, FCGRT, SERBP1, SCARF1, TFPI, ZIC2, SAP30, UNC13C, SPAG7, IL6ST, DYNLT3, NEK2, ARL15, ANO6, TM4SF18, CTSB, SRGN, THSD7B, SERPINB1, NUCKS1, ZBTB38, GPC5, SKP1, ECM2, OGN, SYBU, ZCRB1, SLC2A1, CCNL2, PAIP2, ARHGAP29, JPT1, LRATD2, C3AR1, NUF2, HADH, SLC39A1, LGALS1, IPO5, KDM5B, RPL35A, CCNB1, CDKN2C, WARS1, U2SURP, PTPRD, LRRCC1, APOE, NPTN, PYCARD, BPTF, FOXP1, DNTTIP2, NDUFV2, PMPCB, CALN1, IFNGR1, FOXF2, ZNF804B, CSE1L, CD47, TOMM22, RAB5C, CEBPZ, F2RL2, COL4A1, DNAJC9, TRAT1, ITGA6, VDAC1, PFDN1, GHITM, EAPP, SEPTIN7, TMEM106C, FZD1, DUT, LARP7, TUBA1C, MARCKS, KANK3, PDE1C, CYBB, ROBO1, DPY30, NBN, MYO3B, DOP1B, SNX2, CYB5R3, GINM1, BUB1, CD2, PTPRT, GRN, HSPA5, DDIT4, GALNTL6, SORCS3, LCP1, GPER1, RCSD1, AIP, HDAC1, ALG5, MYH11, HSBP1, CHPT1, TOP2A, NQO1, FKBP9, SSTR3, UBALD2, SLBP, MCTP1, BASP1, CTSK, GPRC5B, ATP5PD, ARHGDIA, SSRP1, LRRC3B, SUB1, MPZ, NCF1, CX3CR1, VDAC3, SNRPD3, DPYD, TMEM165, GJC1, RILPL2, CACNA2D3, NRP1, PLEKHO1, PARP14, LDB2, AIF1, SQSTM1, ELMO1, PIN4, ABLIM1, PSMB2, COL13A1, RMDN1, ESF1, SF3B3, FEZ1, ARPC1B, FAM162A, NASP, AEBP1, PRPF19, BUD31, DHRS7, LUM, MMADHC, RPS19, VWF, CAPNS1, RPL10A, CD2AP, EEF1B2, SGIP1, COX7A2L, CYSLTR2, AAMDC, GCSH, FLNA, PECAM1, GRID1, RGS1, MSL3, TIMP3, NCK1, TERF2IP, USP7, SKAP1, LAMP1, RHEB, MGP, PRKG1, FAM120A, LAPTM4A, HSPH1, LMNB1, ACTA2, TSNAX, CHMP2A, TAF7, RABAC1, HMOX2, PSMA7, CNTN4, RPL7, EEF2, RACGAP1, RBM39, RPL23, PPEF1, PEPD, ARHGAP5, AGBL1, RBM44, UQCR10, SERINC3, SLC25A21, BIRC5, RSL24D1, HSPA12B, PDGFRL, CHD9, TYMS, MALRD1, SNX1, MSMO1, PROM1, ATAD2, LAP3, ARF4, DYRK4, PRC1, FBLN1, STPG2, KCND2, MELK, MSN, YIPF5, RGS7, RBM18, LBR, MDH1, THSD7A, CTNND2, NIBAN1, ACO2, STT3B, CHCHD7, EIF2AK1, DSCAM, FRMD4A, SLTM, KRTCAP2, RPL36A, SMYD4, RPF1, TK1, NTRK2, BNIP3L, SCARB1, CD68, PCOLCE2, NUDC, CDC50A, MCUB, RPS9, MAPRE1, SERPINF1, CCDC88A, RRM1, PLAC8, RNF10, DOK6, JCAD, TGFBI, ANKRD10, JUNB, PYROXD1, PHACTR4, SELENOF, P2RY14, CWC15, EBNA1BP2, CAP2, BABAM2, VCAM1, ADK, PBK, DEK, PTPN2, TIFA, POLR2F, SNCA, CFI, TSPAN31, ARHGAP24, SERINC1, CCDC152, UCP2, PTP4A2, TMEM60, H2AZ2, LAMB1, PPIG, TPT1, CPNE4, SLC19A3, NEFL, SNX32, HIKESHI, GLIS3, CAVIN2, MIER1, SLC39A12, UACA, MLXIPL, SYNE2, ME2, CD44, ACTR8, ADAP2, PSMA6, NDUFC2, PLXNC1, UBE2D2, CALR, ERG, EFEMP2, RPL12, HSD17B11, BMP2K, PICALM, SNRNP200, CD81, PFKP, RYR3, CD302, ACTN1, AKAP9, PNN, PSMD2, MOXD1, CLTC, SOX6, ATIC, PPP1R14A, KANK1, EDNRA, TMEM98, ANP32E, COL6A3, FIS1, TMEM117, IL10RB, PLCB1, G0S2, JUND, COPS9, C1QC, PARD3B, PDCD10, OMD, TSC22D3, CENPF, NAGA, FEN1, G3BP1, DUSP6, RPL28, SCFD2, CCT5, HEXIM1, AP1M1, UTRN, TENM2, HNRNPF, RGS6, MAD2L1, RPS27L, HSPB6, TF, PABPC1, AGA, HIGD1B, PARK7, ACTL6A, GPNMB, ITM2C, TUBB, PIK3C2G, SLC39A10, PTPRM, COL6A1, ZBTB1, DDX17, E2F8, COL18A1, MKNK1, SEC11A, COX5A, RPL13A, TRIM28, AKAP6, CLTA, SSR4, CA10, CYRIB, GMDS, SEPTIN8, TMEM88, SERPINE2, ALDH18A1, NDUFB1, COL21A1, PDLIM3, CCDC80, OAZ1, MORF4L1, UXT, CALM3, PRKAR1A, NUDT21, ISCA1, MPZL1, YWHAQ, NCKAP5, TIMM17A, GLT8D2, PURA, GRB10, SPTAN1, CTTNBP2, TPM2, CLINT1, THUMPD3, GLS, CDC123, SPARCL1, NAALADL2, C1QB, DOCK6, NDUFB8, EXOC4, KIF5B, HSP90B1, KCNE3, VKORC1, TRIM59, TM4SF1, COMMD7, ACTN4, DDX39A, ARL6IP5, ESYT1, KIF20B, AGBL4, CFTR, TSPAN8, FYN, CANX, NDUFAB1, CSDE1, SLC52A3, SNRNP70, DOCK3, ARGLU1, RGS4, SET, UQCC2, TCERG1, HSPA4, CCNL1, AKAP12, C6orf62, RPS7, CEP112, ERLEC1, EEA1, NEGR1, LSM5, EWSR1, XRCC6, HNRNPC, MRPL57, TMOD3, TMEM242, F3, ABCB1, NTM, SEC13, SP100, MECR, VCL, TPP2, COPS2, ARPC4, IFI6, TOP1, CCNB2, CXCL12, PNRC2, ST7L, IMMT, SRSF4, PTPN12, PRKN, PSMB10, SLC9A9, DLG2, PTPRA, PTGES3, CYCS, ATP1A1, COLEC12, ITGB3BP, MYO5B, DGKI, MDH2, DDX46, CD151, MINDY2, URI1, MSH2, SOD3, LAMTOR5, SEC61G, B3GALT2, SLC24A5, DDX1, MYCBP2, PMP22, SF3B1, DAZAP1, UBL5, MNS1, DNAJC2, LAMTOR3, GTF2A2, CLDN11, NSRP1, SLCO1A2, RPLP2, AP1S2, CFDP1, PROCR, ULK4, POLR2B, HSPB1, ARL3, OSBPL9, GRIK2, TMEM132D, UNC50, VAMP5, YJEFN3, TGFBR2, EPSTI1, PHLDB2, LARGE1, SRARP, PPM1G, HTRA1, FAIM, YES1, CDKN3, ECSCR, DAB1, ARHGAP10, RNF167, UFC1, SLC12A2, RAB5IF, PSMA4, CENPU, TIPIN, DNMT1, KLF10, KCTD12, METAP2, SPTSSA, PCCA, PDCD4, BUB1B, EVI2A, CSF1R, PSMD14, MRC2, MFAP4, EEF1A1, LRP1B, PRELID1, HNRNPUL2, FKBP3, EPAS1, TMEM131, AHCY, ENSA, PHB2, TASP1, XKR4, SRRT, ANXA6, DCN, SRRM1, PSMD13, MIMS2, PCBP1, NMI, CTR9, ARHGAP30, UBE2B, FXR1, MFAP1, CDC5L, OGA, PSME1, DDX3X, EGFL8, PAM, H2AC21, PCSK5, CIP2A, NRG3, LAPTM4B, KNG1, NUP107, PLA1A, SNW1, CTDSPL, RPL22, LAMA4, CTBP2, HS6ST3, SNRPC, NDUFA2, SSR2, CKS2, FGL2, TRIM22, RPA1, PSMA2, SNF8, C1orf54, RCBTB2, PDZRN3, LAPTM5, ZBTB22, CPE, PSMB8, DNAJC3, DNAJB11, TSHZ2, GGNBP2, CEP57, SORT1, PON2, NONO, DNAJA2, RBM8A, CENPX, PPP4R3B, RPS6, TKT, GGH, ARHGAP26, MAGI2, MCM3, HNRNPA0, UBE2Q1, SUCLG1, CEMIP, SEM1, ACTR2, ZRANB2, PA2G4, OSTF1, PRDX4, SEC62, MNDA, CLSPN, CDO1, CNDP2, DOCK4, RPL19, RAP1A, CDK14, APLNR, TEX14, KIF22, MYH10, CRYZ, RAB1A, SNX9, NDUFV3, ABI3BP, AFF3, IFIT3, RFC4, PLCB4, ZIC1, EIF4G2, RPS26, HNRNPD, HPRT1, PTPRC, ESRRG, LHFPL3, ARHGEF12, KPNB1, ZCCHC17, ATRX, PAIP1, EEF1D, CENPM, ACVR1, LDHA, USP1, PLS3, BUB3, XBP1, MTUS1, NGDN, TMTC1, GARS1, NCAM2, HNRNPR, PCNP, DCC, TLCD1, PSMB9, KLRG1, ADGRF5, ERCC6L2, MYO6, NKAIN3, HINT2, ST13, ATP6V1G1, LACTB, CHD4, HNRNPA2B1, COL14A1, TXNIP, ETS1, ADGRE5, SDF2, SORCS1, MAGI1, EGFL7, ISYNA1, CYC1, QDPR, SMYD3, HES1, CTNNA2, HSPA8, UBA2, DDX42, SUPT16H, CGNL1, MNAT1, PNISR, PFDN2, INPP5D, C1orf53, RCN2, UBXN4, RHOC, PACRG, NFKBIA, PALMD, VIM, EPS8, HNRNPL, MIS18BP1, CRIP2, VAV1, ALCAM, CDH11, RPS16, SCO2, BRD2, FAM32A, C11orf58, RPS11, SLC7A5, RORA, MRPL58, ALK, H1-4, AGAP1, SLC49A3, ST6GALNAC3, PEBP1, LTBP4, NBEA, MAT2B, C1S, APOOL, RASGRP3, QKI, SON, REXO2, PHAX, EIF3F, PRIM1, DNAJC8, KRR1, CENPK, ZFP91, VPS13B, C1R, TMCO1, TARS1, MGST3, TNC, SDK1, SDHC, LGALS3BP, NEDD8, LMNA, CNTNAP5, SEC63, CDK4, THRAP3, ULK2, AP2M1, COPB2, LUC7L, CNIH1, NAP1L1, RASIP1, S100A16, PRRX1, GNB1, CIRSR, DNAJA1, PLAT, CCSER1, CSMD1, SNX29, CD84, DOCK1, TCEA1, C9orf78, TMEM87A, YWHAB, NCAPG, PLVAP, UPF2, TMEM50A, LAMC3, MANSC1, EPB41L2, CEP55, CCR2, NAA10, ANXA3, SEMA6A, POLE4, CTNNA1, NDUFA5, RPN2, COPS3, TCN2, RPL36, ADGRV1, RNASET2, LIFR, SPATS2, TRA2B, NDRG2, ZFYVE21, FNBP4, MCAM, CHCHD2, CAP1, NSD2, KHDRBS2, CCT3, TRPM3, GRM5, CAV1, SH3GLB1, TAF15, RPL24, CCT8, PDLIM1, FBXO9, EIF3J, CCT2, ADGRB3, DYNC1I2, SRP72, ACAT2, KTN1, SSR1, RBBP6, GPR34, PLA2R1, STT3A, RNF130, CD53, PPP1R9A, CKS1B, FOXP2, PKHD1, CLIC4, FKBP2, STAT1, TENT5A, RANBP1, NDUFA1, TMED10, DDX27, CNTNAP2, NDUFA12, RAB2A, GPHN, SEC61B, CRYAB, TIA1, QARS1, CTNNAL1, IGFBP7, OPCML, RBMS2, NOL7, FGFR1OP2, KIF15, NUCB2, SGK1, S100A6, TM9SF2, TMBIM6, IL33, GPX1, HDAC9, SLC22A17, HMGB2, ACADM, RPL27, CTSF, DGKB, LPP, CCDC34, ALOX5AP, TMEM179B, TMEM59, CSMD3, RWDD1, SPC24, COX17, ARAP3, NUSAP1, EIF4A1, HSPE1, EXOSC9, GSN, NAV3, SLC7A11, ANXA5, ERH, MGAT5, DNAJB4, CALCRL, GPI, GADD45B, EGFLAM, KRT10, CCDC141, PDE4D, HSP90AA1, GMFG, SPARC, EXOC6B, LMOD1, RGCC, COL6A2, RSRC1, SYPL1, PDIA3, GPBP1, TBC1D5, RCN1, FUT8, ARHGAP15, CLU, CCAR1, NDUFB10, CNTN5, PTTG1IP, ATG3, EIF3I, ZNF207, DNAJC1, CDH13, ENY2, EVL, UBB, CD63, PTAFR, PARP9, HPGDS, ADGRL3, STOM, CPVL, CAT, EIF6, BTF3, AFDN, JMJD1C, SNRPA1, RPL26, SETD3, LTAP1, KATNA1, HAT1, HSPA6, PTPRN2, SRSF7, C12orf57, NMNAT3, UBE2S, PLXND1, ATP1B1, ENPP2, ADD3, DHX36, CHST2, RIPOR1, NANS, TUBA1B, CD3G, SPC25, CENPH, NID1, BMP5, DAPL1, BCAS2, IMP3, EZR, TNFAIP8, LCP2, HDLBP, DDX39B, CMPK1, NDUFB3, LMCD1, BEST1, GRM8, JAK1, BCHE, BTBD9, SH3BGR, SPAG5, FLOT1, SEPTIN4, RPS12, MDGA2, MRPS6, PCMT1, XPO1, TMEM176A, CTSZ, EDNRB, JUN, RCAN2, YIPF4, SSPN, APP, RPS28, GABRG3, RIMS2, LRRC70, ATP2A2, MDK, SVEP1, RGS5, DKC1, SCP2, IFNGR2, UPF3B, NMT1, CP, MATR3, IMPDH2, ACIN1, THSD4, UFD1, PSMA3, SNRPN, FOS, RAP1B, TEX30, NKTR, CLEC14A, TAGLN2, PSMB6, YTHDF2, P4HB, IER3, CRTAM, SMC3, NDUFB6, RAB24, RRBP1, ARHGEF2, LBHD1, PTGDS, TTK, CSMD2, SMARCA5, AKR1A1, NT5C3A, B2M, RPS20, IER2, CIAO2B, BCAP29, TMEM258, MCM4, BCAM, FAM107A, EDF1, MYLK, SNRPB, EIF4A3, SYNCRIP, UCHL1, CTNNB1, LSM3, ITM2A, ALAS1, HBP1, ANGPT2, MAP1B, RARRES1, RFLNB, PSMD4, FAP, CBX5, MRPS14, STMN1, VSIR, CDC20, KNL1, TOP2B, MESD, DPYSL3, SLIRP, TUBA4A, BNIP2, RAD50, CFAP299, SBF2, CDKAL1, TLR1, UBE2K, PFDN5, NAMPT, ENO2, ADAMTSL1, MAFB, CYSLTR1, NUP205, LGALS3, COPS4, MAF, TRAPPC9, FNTA, LY86, TMBIM4, HDAC7, ARID4A, SSB, KIF4A, TMED9, MYH9, ATP1A2, ENDOD1, HIRIP3, WDR7, ITGA7, CAVIN1, RPN1, HLA-DMB, ASPH, CCT6A, PLEKHA5, PSAP, BANF1, NME2, EIF2S1, FAF1, PCDH15, FILIP1, CCN1, CD3E, TSPAN5, NEMF, NELL1, EMCN, SUCLG2, GRID2, TRPC3, STK17A, SLC25A3, LEF1, DUSP1, MFSD2A, ATP5F1B, CXCL16, NUDT9, NUP210L, TXNDC17, RAD21, CCL8, UQCR11, RELN, TPR, HMCN1, MRPS23, SOX5, DDX5, TCF19, DACH1, BGN, TFPI2, ITGB1, SPP1, VAT1, TBK1, SLC38A2, TMEM123, RANBP2, SYT1, HMMR, TRIP12, MMP2, COX4I2, ZC3H10, EYS, NES, HP1BP3, FGFR1, ACOT9, UBE2C, PTPN13, CD48, PRRC2C, RB1CC1, LEPR, TRIP11, GLRX3, PSMD1, PSMC3, NOL4, CTSC, CFAP36, STRAP, LRRFIP1, PDHB, UGP2, MARCKSL1, ILF2, NAV2, CPQ, ADH5, NDUFS6, BZW1, KIF11, CCNI, TAP2, TMEM140, LUC7L2, ALDH1A1, MTCH1, TPM3, CAPZB, AKR1B1, CD74, NCAPD2, LPAR6, FILIP1L, GPCPD1, HSP90AB1, GIMAP6, GDI2, LYAR, SLC25A4, RGS7BP, ANK3, COL1A1, LRBA, KIF6, FBN1, FBXL17, SEL1L3, AHNAK, NPAS3, MAP4K4, DENND1A, PDCD6, KIF18A, VCP, ZMAT2, CTSH, RAB11A, DNAJC7, LSM8, PPP1CA, SARNP, RYR2, N4BP2L1, COL12A1, NFIA, SCAF11, CDC42, YWHAH, VAPA, MFF, MICU2, CNBP, KIF2A, MEF2A, NCSTN, C8orf34, GLIPR1, P4HA1, ACP1, FAM91A1, KCNIP4, EPHA6, SLC25A5, RAC1, NPC2, SMC6, AURKA, SRSF3, COL1A2, ANGPTL1, NDUFAF3, RPL37, UBE2E2, ECRG4, PDCD5, ACSF2, OTOR, MORF4L2, SMAP2, SLC38A5, CCT4, RPL29, CCDC47, DARS1, RNASE6, SLIT3, PDE10A, EIF1, SRSF11, HOOK3, DNAAF9, FRA10AC1, DEGS1, OPTN, FAM13C, PTGR1, GOLIM4, TIAL1, HLA-DQB2, SEMA5A, DEFB1, GCC2, RPS14, PTPN18, NDUFS2, RSL1D1, RBM25, MS4A7, NKD2, POU6F2, SUGCT, COTL1, ARPC5, OS9, PPP2CA, SNTG1, MPP4, ADGRL4, C8orf89, SRPRA, NUTF2, SRP19, ATP6AP2, LRP1, NOSTRIN, CTNNA3, TAPBPL, ZBED6, SEPTIN11, LMAN2, BCLAF1, DLGAP5, KDM5A, SF3B2, ANK2, CENPN, SLC35F3, CAMK2N1, S1PR1, PKIG, FERMT3, PLK4, ANXA2, NET1, SRSF10, CADPS2, NECTIN3, LINGO2, COX5B, DOCK10, EID1, PRXL2A, RALB, ERC2, GABARAP, AGFG1, OCIAD1, ARPC2, TMEM100, FAM204A, CNPY2, EIF3D, HSD17B4, PDE5A, TTC28, EMC3, ATRAID, MAT2A, CSNK1A1, VDAC2, SAP18, ETS2, CCPG1, CD200, RAB14, FOXD1, IK, RRAGA, UNC119, ADAM10, SCAPER, ITGAM, MYL6, DPP10, LAMC1, RRM2, BHLHE41, CD86, EIF2S2, SLC40A1, SLU7, ADRM1, JAM2, SLC13A4, OGFRL1, OLFML3, APBB1IP, SMIM10L1, COL5A2, KIFC1, RHOJ, AZI2, ADAMTS1, IGFBP2, AURKB, HHEX, ARHGAP25, DDR2, TLN1, NUCLEOLIN, CHMP4A, SDHB, MARCHF1, TOB2, GOLGA4, PTPRCAP, NDUFS5, OSGEPL1, NR2F1, COPA, PLTP, GPR84, ABCC9, RPS13, ROBO4, EFTUD2, RPS10, CNN3, CTCF, CKB, ATP8A2, LLPH, COL3A1, MYL12A, GALNT13, PPA1, POLR2G, EGR1, RPS23, EZH2, ATP5F1C, COX20, APCDD1, SNRNP27, SPOCK3, NLGN1, PPP1CC, PYURF, CDIPT, UTP6, AOAH, SNX3, CALM2, ANKFN1, RBM5, DRAM2, CELF2, HNRNPM, COG1, CERS2, NALF1, NDUFB4, TPI1, AGPS, MACF1, BLOC1S1, UBA52, NDUFB11, HEXB, HSPA9, PLXDC2, ZNF326, NDNF, SEPTIN6, TMX4, PCOLCE, KLF12, COPB1, SDC2, CD93, ELOB, NPR1, GUCY1B1, PPFIA2, BAG3, NOP56, CENPC, CAST, TPMT, CENATAC, AIG1, SPCS3, BCAP31, SFRP1, KLRB1, FCF1, CBFB, SNRPB2, CLIC1, FLI1, MEF2C, ERC1, HK1, GOT2, TAGLN, PSMA5, BLTP1, SRSF1, CCNA2, NAA20, FUCA1, FBL, HDGF, SDHA, RBM12, IER5, ITGBL1, MXRA8, RPL4, EBAG9, PRPF40A, KMT2E, NOP58, YBX3, NUCB1, DES, PRP4K, SBDS, PPIH, TMEM147, ENPP6, LAMB2, RAB13, CTSW, KIF23, C6orf120, HTATSF1, TUBB4B, ENO1, COBLL1, PSMB7, RNPS1, BAZ2B, LHX9, PHACTR1, DBF4, CATSPERE, SRSF6, REEP3, FAM133B, CDH2, CAPZA2, HSPG2, EIF3H, OAZ2, RBBP4, MCM7, FN1, ZFP36, KLHL5, C5AR1, LAMA2, PSMB1, SAT1, BIN2, PPP2CB, TSPAN3, PLK2, SMC4, CCND3, TIE1, SRI, CKAP2L, FSTL5, STARD3NL, CORO1A, PRR13

Column: ADVS-12-2413819-s001.xlsx-Skin-gene
Genes (1264): IER5, EIF3J, HADH, LPCAT2, SERBP1, ACAA2, NDUFV3, MAP4K4, VIM, COL6A1, VWF, AP1S2, NCDN, TSPAN13, RPL10A, NDUFS6, GSTO1, NFIB, RAB11A, SERINC3, NR4A1, ECHDC3, CMTM7, ERG28, JAK1, SLC60A1, G3BP1, KRT10, MCM7, SLC3A2, SDCBP, ATP5PD, LAMTOR4, TP53BP2, C1QB, PAFAH1B1, SCD, MORF4L1, LRATD1, PMP22, VAMP8, IRF1, CSTA, PDLIM3, DNAJB11, KRT7, ANXA1, RBM17, NUP50, RSRC2, EBP, BZW1, PHLDA1, TIPARP, SEC63, GIMAP6, HBP1, CLTC, PRKAG2, TOP1, TMBIM6, MGAT4A, CCN1, OAZ1, RAB32, VDAC2, PEPD, NPC1, KCNMB1, ARL4A, SPARC, CCNG2, GPCPD1, PSMB6, TLCD1, COX20, CDK2, LUC7L3, MACF1, MTHFD2, DNAJB1, HSPA4, HLA-DMB, RGCC, PTGES3, CFLAR, PICALM, RNF103, CALD1, RPS5, CDH1, SNAI1, NDUFB10, DPM3, PRRC2C, CCNL1, LRRC8A, EIF4A1, ERBIN, SRSF6, MID1IP1, GOLGA4, NDUFB11, SAR1A, GFRA1, TRA2B, NDUFS7, GLO1, TYRP1, TNC, UBAP2L, RASSF8, ATP5IF1, ERRFI1, EMC9, LONP2, DNAJA1, SEC24B, IQGAP2, LLPH, JUP, RPL12, TPM2, CIRSR, TUBB2A, CD63, MVP, KIF5B, GPR183, HSPA8, CYCS, SDC4, LCP2, FCER1A, TMEM147, PLEKHO1, GINM1, KYAT1, ELF2, SRSF11, ADTRP, FABP3, GRAMD2B, EPCAM, DHX36, FKBP11, LAMTOR2, RPS19, CCT2, WDR43, IL4R, PSAP, UAP1, ZRANB2, GRN, NDUFA5, PIM1, TM4SF1, ATP5F1C, DCN, CHPT1, TMBIM4, LAMB1, TBC1D25, KRT8, TINAGL1, AHNAK, SERTAD2, ATP6V1G1, SUMF2, FBXO7, APOE, EFNA1, FILIP1, RPS20, AQP5, ATP5F1B, RPS28, SLC45A2, YY1, RPS10, SEM1, AIF1, HTRA1, KLF10, CD200, ARF6, EEF1D, SLC25A5, CYP39A1, SLC25A1, GJB6, IDH3B, STAT4, ZBED6, GJC1, EMP3, LMOD1, PRELID1, KIF1C, HNRNPR, SEC23B, ELOB, RHBG, NDUFS5, SPINT2, CSRNP1, ETV3, CCDC80, RPL13, DNAJC1, STC1, TUBB, IGFBP2, CD44, BIRC2, AHCY, ATP5PB, SH3BP4, KCTD10, SELENOF, FERMT2, GFPT2, ACAA1, NEURL3, LONP1, IFRD1, IK, CIMIP4, SFPQ, TUBB4B, CDK9, C11orf58, RAC1, LRRFIP1, CTNNB1, SRRT, ANKRD17, FH, DCT, DDX21, TLR4, SBNO1, RPL15, SLC25A3, WHAMM, HIPK2, RPL22, DPT, HNRNPF, KRT18, CCAR1, ECSCR, RAN, DAPK3, EEF1A1, ADGRE5, CHD4, LGALS1, ALDOA, HEXIM1, ICAM3, SRP14, CRYAB, CSF1R, UBB, HDLBP, RRAGD, EIF3F, WDR33, LAMTOR5, ALOX5AP, ARPC5, TENT5B, ATP5F1A, KDELR2, RELB, PRDX4, CREM, CRK, PECAM1, RSL1D1, MDH1, MYL12A, EIF4G3, PTX3, LMAN2, NDUFA2, SEC61G, KRT1, KRT17, NDUFA12, TXNIP, CDH3, HSP90AB1, SPTY2D1, EDF1, GHITM, TGFBI, TES, RFTN1, FBXO32, SET, ENTPD5, CD86, SEPTIN7, EMC3, RALB, NIBAN1, OPTN, GON7, ABCA9, TXNDC17, UBFD1, JPT1, RPS16, GNA15, SQSTM1, BAG5, TEX261, SOAT1, UBR1, NUDT22, VMP1, RTN3, UGDH, TOPORS, FLNA, KRT19, DPP6, PSMD1, RASAL2, ETFB, TBC1D1, NME2, NFKBIZ, PRPS1, EIF3A, HNRNPH3, PCCB, C6orf62, DDX5, SPINK5, MAPRE1, WBP2, SFN, CALM1, SFMBT1, MRC1, ARHGAP21, ADK, IFIH1, ZFP36, SNX9, SLC6A15, UBL5, SPP1, CAPZB, STARD13, RPS27L, PDIA6, RBM39, IL10RB, CPE, CDH13, PREB, AZIN1, ACSL1, TMED3, DSP, FGF7, ANKHD1, HNRNPDL, STMN1, ATG3, S100A6, NCOR1, SPAG9, CD82, DDIT4, EMILIN2, ANKRD28, C1S, YWHAH, FBLN1, SEPTIN11, PON2, ECI2, AAMDC, RHOJ, MS4A2, ATP6V1H, ACAT2, BCL3, TST, CANX, TOX4, HYPK, PTP4A2, RPN1, S100A4, ADAMTS1, ENY2, STK38, BUD23, HPD, ZBTB22, MYO5A, MRPL52, LYVE1, LGALS3, H2AJ, ANXA2, FBL, GMFG, VCP, MESD, BCLAF1, GLUL, FABP5, YBX3, DCLK3, GATA2, NFKBIA, CALM2, CD74, SLC29A1, KRT5, RBPJ, GMDS, SRGN, EPHX1, CLCA1, KIF1B, TMEM86A, MGP, IFI30, PTGER3, FGFR1, SDR16C5, NONO, PABPN1, HSPE1, KLC1, CTTNBP2, DEK, PNRC1, PPM1A, SULT1C4, CCS, SERTAD1, SLC39A1, POR, RPL29, REL, PLIN3, NDFIP1, NDUFC2, ERP44, EZR, SCP2, MTURN, IL33R, BCAP29, PA2G4, PKIG, ADAP2, MCAM, BPTF, ARHGAP25, CD81, PUF60, HNRNPA2B1, QARS1, RAP2B, IGFBP5, PCOLCE2, LGMN, PELI1, NME7, GGNBP2, IRF8, VCAM1, TSPO, PAPSS1, FBLN2, HSPH1, CNDP2, HMGCS1, ELAPOR1, TACSTD2, TAGLN, PSMA2, RPL7, ILF2, HACD2, PIK3CD, THBS1, HSPB1, TACC1, CYP51A1, PPP1CC, N4BP1, SEC11C, EIF4G2, ATF3, TBC1D15, GRB2, NASP, ATP6V0D2, RAB10, MPST, CAPNS2, CNOT1, RAPH1, SERPINB2, SLC49A3, ECM1, GSN, EIF4A3, ACKR1, MAPK6, ETF1, PRDX2, KLF6, RNPS1, CAP1, UCHL3, S100A13, SSR4, CHMP3, HAPSTR1, SLC35B2, MAT2A, KRT14, ACSS2, PTGS2, CSNK1A1, SUPT4H1, ZNF503, COPS5, CYB5R2, HNRNPL, TFAP2B, ST3GAL5, TMEM59, UBE2R2, BTF3, MLANA, CD83, TM7SF3, PSMD2, ARPC2, TKT, CLDN7, RPS11, COX4I1, ARL8B, FXYD3, MTFP1, ST13, CCT3, RAB38, RPL19, NENF, YTHDF2, AVPI1, TNFRSF12A, COXFA4, CAMK2N1, RNASEK, CLK4, LAPTM4A, TRIM16, ARPC1B, ZNFX1, HR, SDK1, CXCL8, TRPV2, UQCRC1, CYB561D2, RHOH, DHRS1, CLTB, ACSF2, CHKB, CPVL, PNN, PDK4, ADAMTS4, AMIGO2, HADHA, MALT1, ADAM17, C8orf89, ITGB1, SPART, CNN3, SCARB1, RAB27B, AP2M1, XKR9, DNAJC25, AKAP12, NAMPT, PRDX5, PLTP, SF3B1, EIF1, ELOVL1, EMB, MCTP1, SON, SPCS3, NDUFB6, RNF122, TSPAN8, SSR1, ALDOC, GJA4, SECISBP2L, MCUB, COL1A1, ACADM, NSD3, AEBP1, ZBTB1, ECHDC1, TCIRG1, UBE2D2, CCL24, ADIRF, MAT2B, IER3, SRSF3, CHCHD2, ZNF207, PGK1, SUCLG1, SPINK9, MYO1E, DDIT3, CCNI, MAF, PRXL2A, LAPTM4B, CAPZA2, ACLY, CNIH4, ITSN1, ARL4C, C5AR1, GPNMB, FNBP4, MRPL2, CDC42EP3, MNDA, ARHGAP10, BRI3BP, MBOAT7, C1QBP, FN1, YJEFN3, FABP4, MICOS13, CLIC1, NEDD4L, EXOSC7, MARCKS, UBE2S, POSTN, RPL4, SLC5A6, MYL6, HSPA2, SPARCL1, HSP90B1, HSP90AA1, TIMP3, RALA, GPX4, EWSR1, VEPH1, SBSN, NDUFB9, HNRNPD, HDHD3, SLC20A1, BCAR1, PPP1R15A, RAB9A, COX17, BTG3, DHRS7, GJA1, RSF1, ALDH3B2, GADD45G, TYR, BAG3, MICOS10, ATP5MC3, KRT79, PON3, CLU, CTSK, DEGS2, CLK1, UFC1, ITGA7, SFXN3, RPL24, CSDE1, IL6ST, CCND2, UQCR11, PUS1, MYLK, SAT1, JMJD1C, GRB10, ANGPT2, RHEB, ETS2, INPP1, NDE1, SLC15A4, PEBP1, NANS, EMC7, NFKBIE, CCDC50, MC1R, TDO2, ALG5, PUM1, SLC12A2, EIF6, CCT6A, ACTA2, RPL36A, RMC1, CNN1, CASQ2, SMAD1, TNFRSF1B, HSD17B12, PLAU, SOCS2, CMTM8, ALAS1, STOM, EDNRB, AGAP3, LRRFIP2, CSF3, HACD3, CTSS, AACS, SPINK8, OCIAD2, EIF1B, PTGS1, POLR1C, MTARC2, FMO2, DBNL, PCP4, CCT4, ROMO1, ATP2B1, RPS2, WWTR1, SRP19, ACER1, COL1A2, NDUFB8, SNAP23, HNRNPC, PLIN2, SSB, POLR1H, HSPA6, MARCHF7, S100A1, LAPTM5, PNISR, TCP1, NAP1L1, JUN, CRISP3, SPATS2, APP, ZFAND5, CYTH1, TUBA1C, MAFF, GPBP1, ARID4B, TUBA4A, SLC25A4, C1QC, TM7SF2, PCK2, TXNRD1, COL3A1, BIRC3, SOCS3, IL13, MMP2, MAPK13, C1R, BNIPL, SDF2, PIM3, LAMP1, LRRN4CL, PAM, FNBP1, LAMC1, NDUFB2, RHOV, NEXN, SOX17, CLINT1, CHCHD7, MAP3K8, IPO5, MRPS14, SQLE, RPS14, ATP1B3, LMNA, LUC7L, GABARAP, SPMIP1, SCCPDH, EEF1G, SLC40A1, KLF5, FAIM, NR4A2, JAM2, TTC38, PRPF40A, MORF4L2, NFKB1, RCAN1, NUCLEOLIN, ZEB2, ATRX, VAPA, HSBP1, ISCA1, IER2, TPM3, RNF19B, OSBPL9, DDX3X, TOMM20, TESPA1, SDHC, SLPI, AP1M2, TNFRSF1A, BTG1, ZNF326, HPGDS, PLK2, SUB1, ECH1, MDFIC, PLA2G7, AKR1A1, CXCL12, ATP6V1C2, GTPBP4, PDCD6, TANK, NOLC1, BSCL2, HACD1, ACOT13, PARK7, CKS2, PHB1, PSMB7, PGRMC1, PXMP4, ARL6IP5, DNAJC21, RPL27, MYCBP2, EEF1B2, SRSF10, TAF7, KIDINS220, PPP2CB, MRPL20, TTC36, CTSZ, FAM111B, NFE2L2, PPA1, NIPSNAP1, EEA1, ARRDC3, ANP32E, FKBP2, SNRNP70, SYNE2, RPLP2, EIF5, KARS1, MANF, EIF1AX, RNF130, SERPINA3, TNFAIP6, MYC, PPP2CA, ADI1, DEGS1, LRP10, RRAD, MATR3, CYC1, DHCR24, TRPM1, SSTR3, MIEN1, TP53, CHD9, GPR143, UGCG, GCLC, ACAT1, DHCR7, HNRNPA1, PABPC1, RPS9, STK3, CIDEA, FMN1, RPS26, TAGLN2, PSPH, PPA2, NDUFA10, TMED9, SLC1A5, CCNL2, CD9, HDGF, CITED2, GLS, SRRM1, PLEKHA5, UFD1, SYPL1, SERPINF1, CACHD1, COL17A1, IGFBP7, SAMM50, HES1, PPP1R18, RASD1, MGST3, RPL26, MTMR2, PDZD11, GADD45B, UCHL1, SPTBN1, LRP1, EGR2, PRRX1, CD47, LUM, FABP7, SLC24A5, HLA-DQB2, ERP29, STX7, SEC14L3, RGS2, NUP98, NDUFA1, RPS23, TMEM229B, SFRP1, APLP2, SRSF5, LARP1B, ATP5PO, SRSF7, OXA1L, SDHB, CCDC71L, LAMA2, NUCB1, LAMP2, HBA1, HNRNPA0, PSME2, NSF, MFF, SEPHS1, BCAS2, LDHA, PMEL, SYTL3, HMGCR, PIP, MVD, GNL3, IRAK2, OLA1, COX5A, MECOM, RND3, RBBP6, CLSTN3, GAS6, COX5B, NCKAP1, SYNCRIP, CKB, KLF7, ANGPTL4, SAP18, FDFT1, UBR5, PSMA5, CRIP2, SLC39A6, ARLN, DENND5A, VAT1, KMT2E, PPP2R5A, MACO1, EGR1, DNAJC8, BGN, HEY2, ZC3H10, ISG15, BHLHE40, TEKT5, PDIA3, NDUFB1, CRYL1, NOB1, NDUFB4, MYH10, EIF3D, ENSA, LITAF, ACTR8, CALR, RAB5IF, RAB1A, USP47, CLIC4, TPT1, PSME1, RPL37, HSPA9, ANXA5, TERF2IP, GSPT1, CNBP, MYH11, ATP13A5, XBP1, RGS16, SERPING1, CYP27A1, SMAP1, ACTN1, RBM25, CDC50A, CIB1, P4HB, GADD45A, CTSH, TTC39B, VWA1, EIF4EBP1, CD68, BLVRB, NUCKS1, NGDN, ATF4, PSMD11, EDEM2, JUNB, COQ10B, KPNB1, SNRNP48, CLDN4, PEX11A, RPS6, PLEK, FOS, S100A16, UBA52, NPC2, RPS13, PPM1B, COPS9, TFPI2, MAFG, CALML5, GOLIM4, LMO4, ACACB, TIMP2, H2AZ2, EMC6, OCA2, CCDC34, UBE2B, BACE2, MSMO1, MARCKSL1, RPN2, IFI6, KCNK1, PTPN1, SLC38A2, HSPA5, NFKB2, ALDH1A1, SEC62, PPP1R1B, PHLDB2, RIGI, MIMS2, ERG, ACSL4, COL6A2, GNG11, ZFP91, PDLIM1, NUCB2, MT3, YWHAB, PLD3, NFIL3, TRIP6, BHLHE41, RNF181, PPIG, SERPINB5, HEXB, TIMM44, PTPRF, ATP1B1, CDC42, PHYHD1, MAGED2, DSTN, EDNRA, CRABP2, RABAC1, KRT15, TMF1, S100A14, HSD17B4, FXR1, BEST1, CCDC47, HNRNPK, ADAMTS9, CXCL16, RPL13A, RPL35A, DUSP1, COL6A3, PTPRC, PIK3R1, HMCN2, TUBB6, RARRES1, SMARCA5, SLTM, RB1CC1, CD320, RASGEF1B, RPS7, TUBA1B, NECTIN2, HSD17B2, BPGM, RUNX1, CTSB, LAMA4, RPL6, BRD2, GPX1, HIKESHI, FKBP14, NAV1, CERS4, HNRNPM, ACTG2, CHMP2A, SEC61B, YWHAQ, AGPAT3, ZBTB43, AKR1B1, DNAJB4, IGFBP6, CAT, AMPD2, AKAP7, FARP2, TNIP1, MDH2, COL12A1, GPC3, FASN, NDUFB3, RABEP1, RRBP1, PENK, PLPP3, CD300H, VDAC1, RPS12, ARFGAP3, ITM2C, TALDO1, PPP1R12A, CTNNAL1, PLXDC2, RPL9, PCBP1, DYNC1I2, TMEM208, SMPDL3B, SYS1, BRD4, S1PR1, RPL28, DUSP5, ATP1A1, CYBA, ACP5, NOP56, CXCL10, RPL23, MYO1B, EIF2S2, IDH1, ADRA2A, NT5C3A, RGS1, DSC3
